Paper: PMC3530467
Gene lists read by software from the paper's tables and supplementary files (Rummagene). Names were converted to human gene symbols, whatever the organism studied; row order is not kept.

Column: pone.0052973.s009.docx-0-CNV-genes
Caption: fraction of overlap with previous evidence ranges from 0.1 to 0.5 among the modules (**Table S4**)  The set of multi-analyte modules identified by the MAPIT algorithm. 38-gene set, set of prognostic genes for GBM patient outcome proposed by Colman et al. G-CIMP+ gene set, set of prognostic genes for GBM patient outcome proposed by Noushmehr et al. COSMIC genes: genes with somatic mutations in GBM samples documented in the COSMIC database; CNV genes, genes located in Copy Number Variation regions identified by the Cancer Genome Atlas Research Network. Fraction Supported: fraction of module genes overlapping with genes from any of the previous studies. SVM Weight, weights of the final SVM classifier. It indicates the relative importance of each module to the classification.(DOCX)  Click here for additional data file
Genes (6): HIRA, RERE, PEG3, CDC34, RAB3D, NAXD
